Paper: PMC7957182
Gene lists read by software from the paper's tables and supplementary files (Rummagene). Names were converted to human gene symbols, whatever the organism studied; row order is not kept.

Column: CAM4-10-2112.nxml--Gene
Caption: of λ was 0.01534 (Figure 1E). A final prognostic signature model was consisted including **2**  Information of the 25‐gene prognostic signaturesBCL2A1BIRC3CHI3L1CXCL1EL0VL2F5GBP2GPR55IGFALSIL10JCHAINKLHDC7BKLRB1KYNUMATKNCF2NKAIN1NPY1RNXNL2RIMS1S1OOBSTX11TMEM273TOXVAV1
Genes (23): STX11 KLRB1 NKAIN1 GBP2 NCF2 BIRC3 CXCL1 MATK KYNU GPR55 JCHAIN TMEM273 VAV1 NPY1R BCL2A1 NXNL2 KLHDC7B TOX IL10 F5 IGFALS RIMS1 CHI3L1
